Gene lists read by software from the paper's tables and supplementary files (Rummagene). Names were converted to human gene symbols, whatever the organism studied; row order is not kept.

Genes (13): IL6 IL3 IL22 IL17A IL10 IL15 IL5 IL13 IL27 IL1B IL2 IL11 IL4
Column: EEJ-8-020.nxml--Interleukin
Caption: Interleukins participating in the IRC etiopathogenesisIL-1IL-1αIL-1βIL-2IL-3IL-4IL-5IL-6IL-8IL-10IL-11IL-12IL-13IL-15IL-17IL-17αIL–18IL-21IL-22IL-23IL-27IL-33

Paper: PMC10098462
